Paper: PMC9719934 (part 1 of 2)
Gene lists read by software from the paper's tables and supplementary files (Rummagene). Names were converted to human gene symbols, whatever the organism studied; row order is not kept.

Column: mmc6.xlsx-Naive_B-Table_S4_Different_Expression_Genes_Between_Day0_and_Other_Time_Points_in_B_cell_Subsets_Related_to_Figure_4
Caption: Differentially expressed gene analysis (**Table S4**)  Table S4. Different expression genes between day 0 and other time points in B cell subsets, related to Figure 4
Genes (151): VAMP2 SRRM1 SARAF POU2F2 BCAS2 JUN UBA52 HLA-A ZFP36L2 HNRNPA1 NBEAL1 RAB11FIP1 BCL2L11 CCNL1 JOSD1 OAZ1 WDR74 ZFP36 RACK1 YWHAB NR4A2 LYN TLE1 TUBA1A PER1 HIF1A CD81 CD83 SLC2A3 EEF2 PTK2B USP8 C12orf57 ISG20 DNAJA1 RBM39 BTG1 BRD2 TSC22D3 DDX24 EZR ZFP36L1 KLF9 TP53INP1 VPS37B PRRC2C TCL1A CCND3 FOXP1 PSAP SESN1 NUCLEOLIN JUND ZC3H15 PRDM4 DUSP5 PIK3IP1 ATP6V0C ZBTB10 CSRNP1 FOS HNRNPUL2 KLF6 TRA2A ATP2A3 TRA2B IRS2 IL4R MYL6 SBDS YBX3 HLA-DPB1 SERTAD2 CD37 UBC ZBTB16 WHAMM CELF2 PLEKHA2 SRRM2 RBM3 POLR1F HSPA8 BCLAF1 CCNI DAZAP2 EIF4A1 RASGRP2 RNMT HNRNPA0 MYADM RBM38 ARHGAP45 SET IER2 EEF1G PCBP1 HNRNPU IDI1 EIF3L CLK1 BACH1 DDX3Y PPP4R3A LY9 PMAIP1 ICOSLG CD79B FOSB UBALD2 GRK2 HMGCS1 IRF8 EEF1D PAX5 FTL RBM25 CFAP20 DDX21 HSP90AB1 MAPK1IP1L ZBTB21 CIRBP SF1 LTB CFL1 SMAP2 TSPYL2 ACTG1 ORAI2 TMSB10 TXNIP CYTIP PPP1R15A HSP90AA1 SFPQ DDIT3 ATP2B1 YPEL5 WBP11 IQGAP1 SNRNP70 FAM53B TAMALIN LAPTM5 TNFRSF13C PELI1 NFKBIA HLA-B AHNAK YTHDC1

Column: mmc6.xlsx-Memory_B-Table_S4_Different_Expression_Genes_Between_Day0_and_Other_Time_Points_in_B_cell_Subsets_Related_to_Figure_4
Caption: Differentially expressed gene analysis (**Table S4**)  Table S4. Different expression genes between day 0 and other time points in B cell subsets, related to Figure 4
Genes (371): TRA2A MKNK2 YPEL5 UBC RBM39 DUSP1 BIN1 CELF1 ZFP36L2 IRF8 PPP2CA PTPN18 GIGYF1 ANKRD36C CCDC88B BIRC3 MIDN S1PR4 TMT1A CD83 CMPK1 MEF2D DDIT3 NR1D2 SLC75A1 ETF1 PPM1K PER1 UBE2I WIPI2 ARHGAP30 TRAF4 EIF5A CSRNP1 SAT1 TTN RHOA SMAP2 PPP1R2 PLEKHO1 ITM2C EZR UCP2 LBH CD37 TNFRSF1B CCND3 TMBIM6 FUS ARID1A WDR74 PBXIP1 HNRNPL IST1 ANKRD36 UBALD2 JADE2 ZBTB10 TBC1D10C CIRBP RRP7A NUCLEOLIN NFKBIE XBP1 PRPF8 DYNLT1 RAC1 PPP1R15A PIK3IP1 EIF3B KPNA6 CD81 BUD31 BCL2L11 PTPN1 DAZAP2 RNMT KCNN4 GDI2 HNRNPUL2 EIF3K ARHGAP45 ZNF331 ZNF395 YTHDC1 PAK2 GNB2 BAIAP3 CFL1 ICOSLG FLNA VAMP2 BCLAF1 GANAB LTB NDUFV1 CCR6 IKZF3 CSDE1 DNAJA1 MAP2K7 MACF1 CELF2 ARHGEF18 TPM3 DYNLL2 MATR3 IRF3 CDK11A GNB1 OSER1 TUBA4A ARPP19 DDX17 SPOCK2 PARP1 CD82 DDX3Y HBB PSMD7 TRA2B ARPC4 POLR1F PPP2R5E HSPA8 DNAJB2 ORAI2 NFKBID ATP2B1 PPP1R18 SNRNP70 GNA13 WDR81 BRD2 IER2 TRAK1 IFRD1 CAP1 GRK2 B4GALT1 INTS1 CANX STK17B ATP6V0C SMIM14 SEMA4B ZFP36L1 SIDT2 MAPRE1 CYBA EIF3A PDCD4 JUNB CCNL1 VOPP1 HNRNPUL1 PAX5 ZBTB7A LY9 TCEA1 RAB21 ANP32B ARRDC2 PRKCB ADD1 RCSD1 PCM1 HLA-A FOXN3 KLF6 DDX24 GNAI2 CD44 CD24 ATF4 RSRC2 HSP90AB1 ALDH16A1 WEE1 ETS1 EIF5AL1 NFKBIA EIF4G2 MAPK1IP1L SYF2 PELI1 IL10RA CALM2 ZC3H15 NOP58 RACK1 SLC38A1 EEF2 COTL1 PCSK7 RAB11FIP1 PWP1 CXXC5 TCIRG1 RBMXL1 CYCS TERF2IP KLF9 PLEKHA2 EHBP1L1 YWHAZ ARHGDIA SRRM2 ENO1 CRIP2 HSP90AA1 RNF213 PIM3 HSPA9 TSPAN3 MTSS1 HNRNPH3 HLA-DQB1 PRDM2 FOSB CRIP1 SQSTM1 AFTPH HNRNPM PHF1 FOS HMGB1 RRAGC GGNBP2 CDK16 TAGLN2 USP9Y HCFC1 ZFAND5 ITGB1 CWF19L2 R3HDM4 UBXN1 CHMP4B JUN GABARAPL2 RBM3 DAZAP1 PRRC2C RASGRP2 SBDS FAM107B PMAIP1 RUNX3 JOSD1 SF1 SYK UTRN UBA52 PTMA DAAM1 HNRNPU ATP2A3 BACH2 KHDRBS1 G3BP2 YPEL3 HNRNPA0 HLA-DRA SREK1 PDE4B PRDM4 PCBP2 TSC22D4 ACTB IRF2BP2 ADGRE5 DDX21 HIF1A UBE2G2 GRK3 HLA-B MAPKAPK2 ISG20 HSPA5 SYNE2 BRD4 ACTR2 FCMR SARAF RBM38 CMTM6 LENG8 CYTH1 TCF25 BTG1 LYN NR4A2 AHNAK C9orf78 POU2F2 BACH1 HERPUD1 PCBP1 SET YWHAB EGLN2 PTP4A2 ZFP36 TAMALIN TCF3 SLC2A3 BCAS2 ZBTB38 TXNIP PPP4R3A SMARCC1 IQGAP1 EIF4B CHD2 SNRPA SH3BP5 LAPTM5 CCDC59 JUND EEF1D LUC7L2 TLR10 COLGALT1 FOXP1 POU2AF1 CCNI SPIB TLE1 PLCL2 FAM53C ZMIZ2 TSC22D3 ACTG1 FNBP4 CHLSN SERTAD2 YY1 TFEB BLK NBEAL1 IDI1 CYFIP2 PSAP CDKN2D PGGHG RALGPS2 ATP6V0E1 ARPC2 TRIM28 CLK1 USP36 RBM25 JMY EIF3L WBP11 CHD4 WHAMM TAPBP BCL2 SRRM1 HNRNPA1 SFPQ TSPYL2 CCNT1 THEMIS2 BPTF KHSRP CCT4 BTG2 TRIM56

Column: mmc6.xlsx-Plasma-Table_S4_Different_Expression_Genes_Between_Day0_and_Other_Time_Points_in_B_cell_Subsets_Related_to_Figure_4
Caption: Differentially expressed gene analysis (**Table S4**)  Table S4. Different expression genes between day 0 and other time points in B cell subsets, related to Figure 4
Genes (175): LMAN2 HSP90B1 IFNAR2 NUS1 TXNDC11 H2AZ2 SLC1A4 GGH TMEM258 CCNI MKI67 UBE2J1 OAS2 ANXA6 TRAM1 PSMB7 RBBP4 BSG NDUFA1 VOPP1 LGALS1 DPAGT1 IDH2 NDUFA6 LMAN1 SUB1 SURF4 EDEM3 JCHAIN PDIA4 EEF1D DAD1 IGLL5 TNFRSF17 SSR2 TM9SF3 TMBIM6 PRDX5 XBP1 TMEM59 SPCS2 MLEC SEC61A1 UQCRQ ANXA2 C12orf75 CHST12 PSMB3 EIF2S2 SEC11C CYBA SPCS3 TAP1 TM9SF2 PELI1 CALM3 FKBP11 DERL1 TXNDC5 TMCO1 TMED9 KDELR2 SSR3 SSR1 WARS1 CALR NUCB1 ITM2C ARL4C PSMB2 GANAB CD59 SSR4 CANX SEC14L1 YWHAQ NDUFC2 COX7A2 NDUFB8 DNAJB11 S100A4 B2M NDUFB10 POMP EZR STT3A JUND TMT1A RRBP1 SPCS1 REEP5 PABPC4 SLC44A1 HM13 SPN SELENOS IFI30 MIF TMSB10 SYNCRIP PSME2 APOL1 CD27 TXN OSTC SRPRA NDUFAB1 CD83 RBM38 PET100 TMED2 ARF4 SLAMF7 ACTG1 TAMALIN VCP MAN1A1 HSPA5 ITGB7 IER3IP1 CD38 TIMMDC1 RPN2 PEBP1 STT3B TSC22D3 ATP1B3 NDUFB6 P4HB AQP3 DNAJC3 MANF LDHA PDIA6 GHITM SLC52A2 CTSD ARF1 TMED10 PPIB SDF2L1 MYDGF MANEA B4GALT3 RPN1 LRRC59 MZB1 RABAC1 ALG5 CD320 DDOST SEC61G CLIC1 CKAP4 ACSS1 ERLEC1 LIN52 HCST SRGN FKBP2 ISG20 DERL3 GAPDH NDUFB3 SEC61B PRDX3 PGK1 KRTCAP2 SLC35B1 SRPRB MGAT1 CLPTM1L MAGT1 PSMB1 PRDX1

Column: mmc4.xlsx-CD14_Mono-Table_S2_Different_Expression_Genes_Between_Day0_and_Other_Time_Points_in_Monocyte_Subsets_Related_to_Figure_2
Caption: the first vaccination (Figure 2E). Analysis of differentially expressed genes at dynamic time points (**Table S2**)  Table S2. Different expression genes between day 0 and other time points in monocyte subsets, related to Figure 2
Genes (51): ITGB2 S100A6 TMSB10 LYZ SERPINA1 BRI3 JUND SLC11A1 IFITM3 S100A4 EEF1A1 S100A9 TPT1 FOS HLA-B HLA-A GPX1 FOSB UBA52 LGALS2 CXCL8 JUNB ACTB KLF6 FTL JUN CFL1 CTSD CLEC12A COTL1 DUSP1 LST1 CD52 TMEM176A SH3BGRL3 TSPO CD68 TYMP FCN1 B2M TMEM176B FKBP1A PFN1 CRIP1 ZFP36 S100A12 NFKBIA S100A8 DUSP6 CD14 TYROBP

Column: mmc4.xlsx-CD16_Mono-Table_S2_Different_Expression_Genes_Between_Day0_and_Other_Time_Points_in_Monocyte_Subsets_Related_to_Figure_2
Genes (82): SLC43A2 HLA-DRA ATP6V0C MYADM GSTP1 PPM1F FKBP1A FGL2 TMSB10 FCN1 S100A4 SPTLC2 ACTR3 KLF6 SIDT2 VAMP5 JUNB HSPA1A DUSP1 CPPED1 CANX EEF1D HLA-B RNF144B JUND EEF1A1 HLA-DQA1 CSK FTL MGAT1 ANXA1 PLIN2 B2M CST3 CTSS PER1 DDX3Y ADGRE5 GIMAP1 HLA-A HSPA1B JUN TSC22D3 CRIP1 NAP1L1 KLF2 SMAP2 PSAP CDC42 TYMP SELPLG CXCR4 TNFSF10 ARPC4 MTPN GNB2 UBA52 CX3CR1 KLF4 TAGLN SAMHD1 AHNAK HSP90AA1 ZBTB16 CTNNB1 CCNI LYZ MCL1 FCGR3A HSPA8 LFNG YWHAB FOSB GNS COTL1 RHOB CTSD AKIRIN2 IER2 EVI2B GABARAP CFL1

Column: mmc4.xlsx-DC-Table_S2_Different_Expression_Genes_Between_Day0_and_Other_Time_Points_in_Monocyte_Subsets_Related_to_Figure_2
Genes (69): PISD ACTB MAFF TOB1 JUND TAMALIN TSC22D3 TNFRSF1B TYMP ARPC2 FPR1 SAMHD1 EIF5AL1 HLA-DOA DDIT4 YWHAB GAPDH IL4R DAZAP2 KLF6 SECTM1 PER1 NMT1 GDI2 B2M PSMB4 CCND3 JUN COTL1 ARPC4 S100A11 CFL1 EIF4B CCNI CST3 HSPA5 NUP62 EEF1A1 ARL8A CAPNS1 DDX3Y TXNIP ZFP36L2 EEF1D VIM PTPN18 KLF9 IRS2 SMAP2 BIN1 AREG TNFAIP3 PSMB9 LYZ RRAGC TPP1 EIF3L ACTG1 FOSB TYROBP GPX1 HSPA8 FCN1 CXCR4 SNRPA BRD4 HNRNPA0 MCL1 IL13RA1

Column: mmc5.xlsx-Activated_CD4_T-Table_S3_Different_Expression_Genes_Between_Day0_and_Other_Time_Points_in_T_cell_Subsets_Related_to_Figure_3
Caption: second vaccination in both activated and regulatory CD4+ T cells (Figures 3H and 3K; **Table S3**)  Table S3. Different expression genes between day 0 and other time points in T cell subsets, related to Figure 3
Genes (580): MPHOSPH8 GABPB2 EIF4G2 TAB2 PAK2 KLHDC3 IL2RG KPNB1 BPTF LPAR2 JOSD1 HLA-DRB1 NAP1L1 PACS1 PLCL2 GCC2 ARPC4 LIME1 PELI1 DDX24 H1-10 URI1 TNFAIP3 HSP90B1 CAST USP9Y REV3L STAT1 ETF1 SUPT16H RALBP1 RSRC2 SAFB2 SLFN5 MFHAS1 RUNX3 GGNBP2 ACTB PPP1R2 RAC1 ACAP1 TAPBP SURF4 DYNC1H1 ZNF394 BRD2 MTIF3 CEP350 FOSB BLTP1 CSRNP1 IRS2 SMG1 CLK1 TRIM56 TNRC6B LEPROTL1 TOB1 SF1 SPN PSTPIP1 PARP1 XRCC5 METAP2 SYNCRIP CHD3 TCF25 IQGAP2 FNTA MAN2C1 PGGHG SH3KBP1 OPTN SUMF2 WIPI2 ATRX FKBP5 PPP6R1 BDP1 PHIP PTGER2 PHF1 SLA MGAT1 EIF4B SYF2 GPR171 CTCF NSD1 ESYT1 DNAJA1 S1PR4 SMARCC1 CDK11A UQCRC2 AHNAK ACTR2 NCOR1 CCDC88B CLSTN1 S100A4 GZMA SUZ12 FUS RAP1B TRA2B SLC38A1 CCR6 GIMAP4 FAM107B GNAI2 NBEAL2 ATP2A3 CSDE1 ENO1 RNMT DUSP2 PRP4K BTN3A2 CANX EHBP1L1 POU2F2 TNRC6A IL10RA JAK1 AP2B1 STK38 MBP YPEL5 NDUFV1 ANXA6 DDX17 ITPKB STAT5A TCIRG1 RBM25 SMCHD1 MAPK1IP1L PRKX IER2 NUCKS1 PER1 TCEA1 ANP32B YPEL3 EIF3A FOXP1 IL6R SRRM1 PHF14 NBEAL1 BRD4 RAD50 DIAPH1 EIF3B ADGRE5 PPP1R18 AQP3 UBXN1 PCM1 KLF12 DDX6 DDIT4 FRA10AC1 PXN CPT1A KTN1 JMY SMC5 WDR1 SRGN SBNO1 LMNA SNRNP70 PTP4A2 PTBP3 RASA3 TRADD DEK TXNIP PDIA3 CNTRL FLOT2 C6orf62 LENG8 TRAM1 TRPM7 SORL1 ROCK1 TUBA4A PRPF6 TPM3 CHD1 PBXIP1 CWF19L2 CXCR4 SF3B5 ACTG1 DCAF7 ZFP36L1 ZC3H13 SP110 SLTM CREBBP CELF1 SFPQ CD3G HSPA8 ANO9 GNA13 FCMR FTL ITPR2 SELPLG ANP32E EIF5B PRKCB HCLS1 TARS3 ASH1L EVI2B CUTA DDX3Y HNRNPUL2 TMF1 EID1 TAGLN2 RASGRP2 ZBTB20 MDN1 KMT2A GIMAP7 NUCLEOLIN NUDT3 NFATC2IP NKTR LY6E ATP6V0C PIK3CD RB1CC1 BCLAF1 CELF2 CD3E TNFSF10 MAT2B EDC4 SCAF11 KHSRP NIN FNBP4 UCP2 CDC25B ABCA7 HLA-E LBH USP7 BIN1 HSPA5 DNAJB2 SDCBP SAMHD1 IL7R HBB CCNI PSMD7 TSC22D4 KIF5B HNRNPH1 ATP1A1 LAPTM5 KLF9 RNF187 FLNA ZAP70 IRF3 IKZF3 SEMA4D ZBTB10 PRKCH TAX1BP1 YWHAB IQGAP1 CD84 SRSF4 ANKRD36B ARLN CDK5RAP2 PPP1R15A PMAIP1 RNF213 VAMP2 TMBIM6 ZFP36L2 HSP90AB1 SYNE1 SAFB PTPN18 CEP290 SERBP1 GANAB HNRNPA0 RBMS1 SPSB3 HERC2 SUN2 MACF1 UPF2 GDI2 PCNT UBALD2 ARHGEF6 VPS13C HLA-B COTL1 DOCK8 RAB37 CCND3 BTG2 EMB CTSD RHOA RBM26 SYNE2 GIMAP1 PSIP1 KLRB1 KLF6 EIF2S3 BIRC3 HECA PDCD4 ARID4A SMAP2 ZKSCAN1 MAP2K7 RAB29 JUN SNRPA CHD2 EZR MAN1A2 ARL4C TMEM123 RCSD1 HERC1 PCBP2 SBDS SREK1 GOLGA8A CNN2 ATP6V0E1 EIF3K HNRNPD S100A11 TAF15 KMT2C MAPKAPK2 ATP2B4 ARHGAP45 DUSP16 NMT2 AKAP9 WHAMM HNRNPL BCL11B CBX6 LCP1 OSER1 DGKZ TRA2A LARS1 DDX46 PPM1K OGT EIF4EBP2 PCBP1 MDFIC RABL6 CD82 ANKRD12 IK TNFRSF1B RSL1D1 SARAF CIRBP NXT1 MAP3K4 ZC3HAV1 CTDNEP1 LRCH4 MAVS MATR3 REST VPS51 EGLN2 CD44 ZBTB7A MYCBP2 GIGYF1 CTDSP2 PIM1 EEF2 SUPT6H RBM5 CAPNS1 RBM38 IL32 HMGN2 ALOX5AP EEF1D TSC22D3 PDCD6 XRN1 KHDRBS1 ETS1 CLIP1 NAP1L4 RACK1 ECE1 KLF2 CD37 GIMAP1-GIMAP5 JUND HNRNPF LNPEP DNAJC7 VOPP1 GOLGA8B HLA-DPB1 PABPC1 TUBA1A TLN1 ELF1 CCDC7 SUPT5H ZC3H15 AAK1 WWP1 LIMS1 CYTH1 CAB39 ZBTB38 IDI1 ATP2B1 BCL9L BOD1L1 MAP4 CNOT6L TPR N4BP2 TCF7 CCT4 BCL2 PIK3IP1 DAZAP1 EIF1AX NOSIP GOLGA4 BST2 HLA-A RASSF3 DYNLT1 TRABD WDR74 YTHDC1 CD53 USP8 RSF1 RIF1 PITHD1 ARID4B EML4 PCSK7 MYO9A ARL6IP5 TSPYL2 FASTK DDX42 LDLRAP1 CCAR1 LPAR6 UBA52 CFAP20 LUC7L3 PIP4K2A PIK3R1 ANKRD36 EIF3L ITGB1 GABARAPL1 POLR2A SET PATJ SPEN SLC4A7 DUSP5 UBE2G2 PRDX1 TMX4 HMGB1 HSP90AA1 C9orf78 GDI1 UGP2 PSAP HNRNPM SSRP1 IARS2 HTATSF1 DYNLL2 USP36 H3-3B BAZ1B DIP2A TRIP11 TSPYL1 TMEM63A ATP8B2 CDKN2D ERAP2 SLC2A3 YWHAQ BTG1 GRK2 CD81 SF3A3 DDX21 ARAP2 ANKRD11 DENR ANKRD36C SCAPER HERPUD1 SHISA5 CHD4 NHERF1 GIMAP5 MTDH RAB1B CD6 NECAP1 NIPBL MAF BAZ2B RNF125 SUGP2 LRRFIP1 PRDM1 MKNK2 EPB41 XAF1 PPM1G BRD9 HNRNPU ARHGAP30 XIAP ZBTB4 SRSF3 HSPA9 ARID1A NFATC3 JADE2 NFKBIA DDIT3 YIPF4 DDX27 B4GALT1 PRRC2C SRRM2 WDR70 SENP6 CAP1 ARPC2 LITAF NOP58 GSPT1 DAZAP2 BUD31 UTRN LTB

Column: mmc5.xlsx-GZMK_Cyto_T-Table_S3_Different_Expression_Genes_Between_Day0_and_Other_Time_Points_in_T_cell_Subsets_Related_to_Figure_3
Genes (558): SHISA5 GABPB2 TMX4 TSPYL2 SMCHD1 CHD3 LRRFIP1 MYO1G IMP3 GPR171 HNRNPH3 HSP90B1 SURF4 PDZD8 AHNAK PTPN18 SARAF ACTB HECA HSP90AA1 ATG2A CCNT1 YPEL5 PRF1 ARLN ARID4A DDX24 ZAP70 DNAJB6 HERPUD1 ATRX HDGF RBM39 PBRM1 LUC7L3 ARF6 CSRNP1 VPS13C PPP6R1 PRPF6 STK17A VAMP2 CTDSP2 MAPK1 TBC1D10C YWHAB AKNA SUGP2 PHF14 ADGRE5 ATP6V0C SPOP WDR74 GABARAP TPR GOLGA8B LCK NXT1 RAB37 HBB LPAR2 IFRD1 ZNF394 DNAJA1 TNFAIP3 SAR1A SEMA4D SDCBP ATP2B1 TSPYL1 YIPF4 AAK1 TCF25 CYFIP2 VPS37B KHSRP JAK1 USP36 HNRNPM EEF2 SYNCRIP TAPBP HIPK1 HSPA9 UBXN1 TAP1 SBDS NAP1L1 ARL4C ISG20L2 PCM1 KRI1 HSPA8 FOSB FTL WHAMM NBEAL1 EIF3L CANX HNRNPA0 FYN FAM120A CD81 ZBTB10 KLF6 TRIP11 BTG1 RELA SAMHD1 FAM111A RNF19A GIMAP4 RNF125 LMNA JADE2 HLA-E GANAB CLK1 ANO9 RUNX3 CELF2 RANGAP1 PPP1R16B PCSK7 ARHGAP26 GNAI2 ARHGAP30 HNRNPH1 OPTN RNF166 IL2RB TCIRG1 SLA CXCR4 PRKCB PPM1K BAZ1B RAC1 CDK11A C9orf78 RANBP2 SSRP1 RNMT GIMAP1 MT2A PLEKHA2 PTPRCAP KLHDC3 PFN1 CFL1 AKAP8L CELF1 EIF1AX SUN2 BLTP1 FOSL2 XIAP ANKRD36 KLRD1 SF1 IKZF1 JMY ANKRD12 BCL11B EOMES RAB27A PSIP1 IER2 BCAP31 BCLAF1 TMF1 PIK3R1 ENO1 PRR5 EPC1 MYO1F CCSER2 CHD2 EIF3B LRRC47 ERN1 RNF213 MAPKAPK2 PMAIP1 PSMB9 CHD1 KTN1 DDIT4 SENP6 CD53 CD37 MBP DBF4 TMEM109 FASTK EIF4B MAFF DDX27 HNRNPL SLFN5 PCBP1 SYNE1 PER1 RBM38 ABCA7 PLIN2 HSPA5 TNRC6B LBH IRS2 RPF1 URI1 PA2G4 LITAF ABHD17A UPF2 ARID1A LAT YTHDC1 TTC3 MDFIC RAD50 ARHGAP45 ZBTB7A ERBIN GZMK DYNLL2 EEF1D UCP2 CEP290 ADD1 SEC63 GIMAP7 LARS1 DUSP2 NOP58 SRSF3 KIF5B GOLGA3 MPHOSPH8 C12orf57 CCNH KLF9 MORF4L1 ARHGDIA HNRNPUL1 RBM3 GIGYF1 PRMT2 OSER1 S100A4 RNF187 UTRN ATP2A3 RSRC2 PSMD7 CD3E GIMAP5 PRKCH HNRNPUL2 CLIP1 ZFP36 TSC22D4 IK RALBP1 PPP2CA PPP1R18 LIME1 RASAL3 GZMA REV3L SREK1 LCP1 RSF1 UBA52 CCL4 CWF19L2 MTDH EXOC3 PIM1 NFATC3 EIF2S3 CNTRL BAZ2B GGNBP2 ACAP1 SNRNP70 GABARAPL1 CEBPZ GOLGA8A ANXA6 BCL9L PIM3 TMBIM6 BIN1 FNBP4 OGT NECAP1 S1PR4 CSDE1 GPSM3 LENG8 EIF3A DIP2A HAPSTR1 ENC1 TGOLN2 DUSP5 SAMD3 SRRM2 TBCC ACTR3 ELF1 SUPT6H STAT5A HNRNPU B4GALT1 MCL1 PRP4K SYF2 MACF1 ANKRD11 CDK5RAP2 JUN ATP1A1 TMEM259 ERICH1 SP110 LEPROTL1 EHBP1L1 PPP1R15A AKAP9 RIC8A IKZF3 GNB2 SQSTM1 CHD4 TPM3 SFPQ PSAP PARP1 TNFRSF1B CFAP20 SET MIDN MAP2K7 GRK2 TCEA1 PTGER2 MAPK1IP1L DAZAP2 AHNAK2 CMTM3 CALM3 PIK3IP1 PIK3CD ACTG1 RBMS1 WBP11 PGAM1 PLCL2 DEK IL7R CCDC88B TERF2IP RAB29 H3-3B PRRC2C SUMF2 MLLT6 HLA-A MKNK2 CORO1A LDLRAP1 TAX1BP1 TCF7 SMAP2 ERAP2 B4GALT3 REL SERBP1 KCTD20 CD84 EGLN2 SLC2A3 CBX7 PBXIP1 ISG20 DDIT3 TRIM56 CEP350 DDX6 STK17B BTN3A2 TRA2B DYNC1H1 SPSB3 KLRB1 ZNF331 SLTM DYNLT1 CCND3 CCNG1 BPTF ZC3H15 PTP4A2 ARID4B PIP4K2A IDI1 IL2RG KDM2A ARPC4 BTG2 NUCLEOLIN RBM5 ANP32B NKG7 FOXN3 KPNB1 BOD1L1 SYNE2 PNRC1 GIMAP1-GIMAP5 LAPTM5 IRF3 ALOX5AP BUD31 CYCS EIF4G2 GCC2 CTSD H1-10 UBALD2 TLN1 GSPT1 SNRPA COPS2 BRD4 CD74 PHF1 COTL1 STK38 RAB1B MEF2D FGR DGKZ JUND DDX17 DNAJB2 EHD1 PPP2R5E HLA-B NFKBIA SELPLG RBM25 C6orf62 FOXP1 ITPKB NIN DDX3X KLRG1 CCNL1 EMB MYCBP2 RASGRP2 FKBP5 CCT4 RBM26 PPP2R5C SRRM1 RASSF1 HSP90AB1 RACK1 TSC22D3 DDX21 EIF5B PTBP3 ETF1 MATR3 PRDM1 CYTH4 PITHD1 TMC8 CYBA SUPT5H PGGHG TP53I13 PCBP2 CNOT6L TNRC6C FUS MATK TUBA4A SPN SCAF11 FAM107B DDX3Y PDCD4 CAP1 NBEAL2 CORO1B CPT1A JOSD1 MGAT1 NIPBL USP7 ZFP36L2 ST3GAL5 ZFP36L1 ATP2B4 PXN SELP CCNI FAM193B BRD2 CIRBP ROCK1 RIF1 GDI2 TNRC6A ESYT1 ETS1 BTG3 BST2 JMJD6 JUNB BDP1 CD6 NHERF1 CCR5 CNN2 TXNIP SUZ12 ANKRD36B ZBTB38 EZR CDC25B FLNA SH2D1A CD3G RB1CC1 VOPP1 CCAR1 NR1D2 GNA13 KMT2A DENR IL10RA ANKRD36C JAK3 KLF13 WDR82 KMT2C SYAP1 RHOH RNF44 CD44 SMARCC1

Column: mmc5.xlsx-GZMH_Cyto_T-Table_S3_Different_Expression_Genes_Between_Day0_and_Other_Time_Points_in_T_cell_Subsets_Related_to_Figure_3
Genes (869): ARFGEF1 FAM111A SCAF11 FGR BPTF RAB37 FAM107B CANX SRSF6 LY6E PSMA7 SUN2 NIPBL FNBP4 JMJD6 AP2B1 ARID4A PRR5 SMCHD1 SLU7 CWF19L2 KLRD1 ZMAT2 TMEM259 DOCK11 PHF14 BCL2 LCK BCAP31 MVD PLEKHA2 BLTP2 DNAJC1 SUZ12 ACAP2 GIGYF1 FRG1 PIK3CD MDN1 KTN1 MACF1 IKZF3 CCSER2 SCAPER FAM133B HP1BP3 KLRC4-KLRK1 SYNRG SEC62 CHD4 SRRM1 RRBP1 EID1 DYNLL2 VAMP2 SKIC3 CCDC93 CD8B DIAPH1 TRIP12 SHOC2 GABARAP CDC50A SH2D1A GOLGB1 MAP7D1 CMIP YWHAQ PXN MAN2C1 CHMP4B APBB1IP SET UTRN HNRNPU ZBTB7A KIF3B BCLAF1 BRD4 RSL1D1 ATP6V0C GIMAP4 SPSB3 ARHGDIA DNAJB6 SPATA13 ATP6V0E1 SMC3 MATK AKAP13 ZNF609 BTN3A2 JUND TSC22D3 SRSF4 KIF21A CYRIB INPPL1 EEF1D PHF11 LIME1 MYO5A SRRM2 NUCB2 EFR3A SP100 ERICH1 UGP2 TYROBP IRF3 SBNO1 JAK1 SMAP2 SLFN5 IMP3 RNPEPL1 SREK1 DEK RUNX3 PDIA6 SP140 RNF125 PPP3CA ANKRD36 PPP4R2 HNRNPR KAT6B EFCAB14 CDC42 PPP4R3A PPM1K TAGLN2 GOLGA3 ARPC2 IL2RG PFN1 PDS5A ACTR2 CAP1 SLMAP AATF LENG8 TSEN54 DAD1 SAFB LASP1 ZNF683 GADD45B CYTH4 STARD7 PHIP KDM5A ERGIC1 TCEA1 PIK3IP1 FXR1 STK25 CELF2 MYCBP2 LBH RNMT FOXO3 ARF6 MLLT6 ZC3H15 GANAB DDX17 ADGRG1 IQGAP2 PCNT SNRPA EPC1 ADAR RBM33 HYCC2 LAPTM5 RPF1 HNRNPUL2 HNRNPA0 ANKRD36B WAC HOPX ANKRD12 REST CLPTM1L TRIP11 TPM4 PRP4K GNB2 CEP350 EIF4EBP2 RHOA PLEKHG3 SARAF RIF1 JADE2 LAIR1 UPF3A MAP4K4 RNF166 SMC4 PRRC2C ZFP36L2 BATF CX3CR1 TRIM56 JAK3 GIMAP7 DDX24 ZC3H6 CIRBP INPP4A STAU1 SELPLG AKAP9 SAMHD1 MSI2 PRDM1 LAT MSL3 GOLGA8A ACTN4 RAB29 HCLS1 SLC4A7 SASH3 CUL3 RASGRP2 SHISA5 RFC1 SSRP1 PRKCB C9orf78 ADAM8 RTF1 BAG1 GABARAPL1 TXNIP HDAC7 HUWE1 EIF1AX SLC27A3 NSD1 CHD8 GIMAP1 GIMAP1-GIMAP5 ZRSR2 KLF12 ISG20L2 SUMF2 SRPK2 PPP2R5E RASA3 MTDH CCDC186 HLA-A HTATSF1 SMC1A CBX6 IARS2 UBA52 HSPA9 ARHGEF6 HERPUD2 EHBP1L1 HIPK3 DCTN1 MAPK1IP1L XRN1 RAP1A SF3B2 GCC2 ROCK2 GGNBP2 PLCL2 RC3H1 ARHGAP30 CCNI FBXW7 TNRC6B PPM1G HERC2 TAPBP FOS PITHD1 TAP1 APOBR TFDP2 SENP6 MPHOSPH8 DDX23 ARHGAP26 SP110 FYTTD1 MYO9B FOXP1 CHD6 EMB PDZD4 SEMA4D PPFIA1 HIF1A RBM25 JUNB KCTD20 PTP4A2 CCND3 BRD2 PRDX1 CLK1 RGS2 ISG20 ACAP1 DENR CD3G KIF2A NUDT3 TERF2IP HSPD1 STOM LILRB1 NAP1L4 GABPB2 GOLGA4 CEP78 CD3E TNRC6C UBE2Z MAN1A2 URI1 WWP1 CD53 MYO1F ITGB1 RAB1B CRNKL1 CXorf38 ATP2B4 IWS1 UBXN7 USP7 RAD50 S100A4 ANKRD11 RNF44 CSNK1A1 CCDC69 SLC2A3 TMED9 PTPRC CNTRL PRPF6 DDX3X XAF1 ANKRD36C FASTK ZNF638 VPS13C MT2A METAP2 CMKLR1 BAZ1B TAF15 ABCF1 PNRC1 DOCK10 DDX21 PSMD7 MORF4L1 TCF7 IL32 EZR BLTP1 RCSD1 ARL4C CTDSP1 ORAI1 ARL6IP5 STIM1 ENC1 DNAJC2 SPON2 DDIT3 TCIRG1 JAZF1 ESYT1 SLTM FRA10AC1 UBN1 STK38 IKBKB SCAND1 ZNF326 CYTIP NCOR1 CAPN2 PER1 KHDRBS1 TMEM219 BIN1 CCND2 S1PR4 GIMAP5 RBM38 EOMES FOSL2 DCAF7 ZBTB38 FBXO7 DDX46 SETX ARID4B SETD5 PRKACB TRABD DAZAP2 HLA-DPB1 KLHDC3 KMT2C FOSB XIAP STAT5A RBMX SMG1 LARS1 SPEN HNRNPL FAM53B CD81 HSP90AB1 SNW1 TRA2B USP24 CCDC88C EIF3B APOBEC3C JMJD1C PRKX SRSF3 SUPT6H SUGP2 RNPS1 RBM5 BOD1L1 PARVG UBE2G2 EIF2AK1 PHF20L1 BTG2 PBRM1 BABAM1 GDI2 CHMP4A LITAF ACTR3 CLIP1 PSMC1 GLIPR2 MDFIC RABEP1 AAK1 CD84 BDP1 DOCK8 RBM34 KMT2A ANP32E RBM6 KLF9 LRCH4 SBDS CCNL1 OFD1 CCNT1 CD2 FCGR3A MAPK1 AGTPBP1 KRI1 TRA2A GPR65 SPTY2D1 TRAF3IP3 RBM27 VEZF1 CCL4L2 ZFP91 CCDC88B FOXN3 MEF2D KLF6 PTPN18 VAMP8 ARHGAP4 USP34 FUS PRRC2B CCL4 SMARCA2 NUB1 RNF213 SETD2 VPS4B CDC25B ASH1L SMARCA5 HLA-B CXCR4 RALBP1 HSPA5 CTSD SFPQ KPNB1 ARAP2 DYNC2I1 NBEAL2 MAPKAPK2 ADSS2 ACTB USP8 MOB3A KHSRP PRKAR2A DENND2D PAPOLA SH3KBP1 PDZD8 PHF3 CDK11B ETS1 HSP90AA1 GZMK NECAP1 DUSP5 RAC1 RBM26 PIM1 RBM8A CDK11A NPEPL1 PKN1 HECA VOPP1 DYNLT1 SLA DYNC1H1 EGLN2 CCDC59 THAP11 PTPN4 KAT6A JMY KLRG1 RNF187 JOSD1 SMARCC1 CYTH1 VPS26A SERBP1 RAP1B NFKBIA PA2G4 NHERF1 RABGAP1L PUM2 RNASEK MAT2B TCF25 TMOD3 MGAT1 GSPT1 LNPEP CNN2 BLOC1S6 ZNF394 AHNAK ACTG1 RAD21 ARPC4 TOP2B DKC1 RASSF3 EIF5B AFTPH HLA-E SNRNP70 RSF1 IQGAP1 DNAJC21 ADGRE5 DHRS7 EIF4G2 USP1 KIF5B TPR WNK1 KLRK1 FKBP5 VPS13A HSPA8 ZNF148 PDIA3 ATM PMAIP1 ZNF91 CTR9 TSPYL2 GDI1 TLN1 F2R EIF4B ATRX CCT7 ZFP36 SAT1 SMC5 PDCD4 LSM14A SOS1 TSC22D4 HNRNPH1 NOP58 KRR1 ZFP36L1 HERPUD1 TNRC6A PARP1 BTG1 JUN ITPR2 HNRNPM ZNF316 UBALD2 IER2 TAX1BP1 BRD3 SYNCRIP NKG7 SLK WHAMM CCNH FNBP1 ARID1A NCKAP1L BECN1 HSP90B1 NUCKS1 BAZ2B TPM3 ANP32A EIF2S2 PLEK DDX6 DDIT4 CAPZB YWHAB COPS2 IDI1 MYH9 ROCK1 LUC7L3 NFATC3 H1-10 ZFC3H1 TAOK3 SH3BP5 UCP2 EIF3L LCP1 POLR2A MAX NR1D2 CREBRF ZAP70 TAF3 NUCLEOLIN SLAMF6 HNRNPA1 ADD1 ERBIN CTCF IFNG PNN FBXW5 C11orf58 CHD1 RASAL3 ZC3H13 ATP2A3 MTPN PIK3R1 DNTTIP2 PIP4K2A GZMA SYNE1 ITPKB SPN PPP1R18 MBP SPAG9 PTGES3 ST6GALNAC6 SUPT5H DNAJC7 GOLGA8B MIS18BP1 PDS5B ZNF106 EIF3J FAM120A UBTF IL7R NRBP1 THOC2 C6orf62 IER5 MAP4 GNA13 SF3B5 CCT5 CD44 LUC7L2 EIF5 GGA1 BST2 DAZAP1 PPP6R1 EP300 ARHGAP45 ST3GAL5 ZKSCAN1 MAP2K7 BCL11B PBXIP1 WDR1 TMF1 ALOX5AP FCRL3 CYFIP2 SPTBN1 AKIRIN2 DDX42 OPTN RBMS1 CDC40 ILF3 CUTA CREBBP PRF1 PSIP1 MATR3 TTC1 NIN CPT1A ANP32B CCT4 RB1CC1 ENO1 STK39 CEP290 CAST STK17B BIRC3 AP3B1 SUPT16H PAK2 CDK5RAP2 SERINC1 SERTAD1 GNPTAB IKZF1 TBC1D10C RNF168 SYF2 HNRNPF PTBP3 PCM1 FUBP1 KLRC2 GLG1 CTBP1 VIM SYAP1 BRD9 NAP1L1 DNAJA1 LRRFIP1 TCHP SAMD3 SKAP1 NDUFV1 IK XPA GRK2 CELF1 CDC5L SLC25A36 CD37 STK17A MYOM2 TES YKT6 CSDE1 VPS37B YME1L1 DSTN B4GALT1 EIF3A IL10RA ARPC5L RIOK3 PTMA CHD2 HNRNPUL1 BUD31 TRPM7 CEBPZ TMEM167B ELF1 SF1 VASP GNLY BCL9L MCRIP1 ETF1 RBM39 PCBP1 SAFB2 PLIN2 RANGAP1 SNX6 XRCC5 H3-3B TGOLN2 PRPF40A ANXA6 DGKZ RSRC2 U2SURP TNFRSF1B PACS1 NBR1 PCSK7 LAX1 CHD3 SYNE2 CALCOCO2 LPCAT1 TMBIM6 INPP5D CD6 GPBP1 ATP2B1 PSAP TUBA4A HOOK3 ZC3HAV1 FLNA ATP1A1 HIPK1 PPP4R3B PDE4D CCAR1 YTHDC1 NPM1 PSTPIP1 HMGB1 ARHGAP35 EIF2S3
